Paper: PMC9886283 (part 125 of 238)
Gene lists read by software from the paper's tables and supplementary files (Rummagene). Names were converted to human gene symbols, whatever the organism studied; row order is not kept.

Column: Table1.XLSX-target_module_dn_symbol-Unnamed_81
Caption: Click here for additional data file
Genes (2432): AARS1 AARSD1 AASDHPPT ABCA8 ABCD4 ABCF3 ABHD2 ABHD8 ABL1 ACADVL ACAT2 ACBD3 ACBD4 ACKR3 ACKR4 ACLY ACO1 ACOT11 ACOT13 ACOT9 ACOX2 ACP1 ACP3 ACSL1 ACTB ACTC1 ACTN4 ACTR2 ACTR8 ACVR1 ACVRL1 ACYP1 ADA2 ADAM10 ADAM8 ADAM9 ADAMDEC1 ADAMTS3 ADAMTS6 ADAMTSL2 ADARB1 ADCY3 ADGRB3 ADGRE2 ADGRE5 ADGRL1 ADH5 ADI1 ADISSP ADNP2 ADO ADORA3 ADRB1 ADTRP AFDN AFG3L2 AFTPH AGA AGPAT1 AGPAT2 AHDC1 AHI1 AIDA AIMP2 AJAP1 AK2 AKAP1 AKR1A1 AKR1B1 AKR7A2 AKR7A3 AKT1 ALAS1 ALDH18A1 ALDH5A1 ALDH7A1 ALDH9A1 ALDOB ALG5 ALG6 ALKBH1 ALKBH4 ALOX5AP ALOXE3 ALPK1 AMBRA1 AMD1 AMDHD2 AMOT ANAPC1 ANAPC10 ANAPC5 ANKRD26 ANKRD27 ANKRD6 ANO2 ANP32B ANXA2 ANXA3 ANXA4 ANXA9 AOC3 AP1B1 AP2S1 AP3B2 AP4E1 AP5S1 APBB1IP APEH APOBEC3G APOBR APOOL APRT APTX AQP7 ARF1 ARF4 ARFGAP2 ARFIP2 ARG2 ARHGAP1 ARHGAP19 ARHGDIG ARHGEF1 ARHGEF15 ARHGEF16 ARHGEF2 ARHGEF26 ARL5A ARL6IP1 ARL8B ARMCX4 ARMCX6 ARMH3 ARNT ARPC1A ARPC1B ARPC4 ARPC5 ARPC5L ARPP19 ARPP21 ARRB2 ASCC3 ASCL1 ASF1A ASF1B ASH2L ASMTL ASNSD1 ASRGL1 ASS1 ASXL2 ATAD2B ATF1 ATF5 ATF6 ATF6B ATG4B ATG5 ATG7 ATM ATOSB ATP13A3 ATP1A3 ATP1B1 ATP2B2 ATP2C1 ATP5F1C ATP5F1D ATP5IF1 ATP5MC1 ATP5ME ATP5MF ATP5PD ATP6V0B ATP6V0E2 ATP6V1B2 ATP6V1D ATP6V1E1 ATP6V1F ATP6V1G1 ATRAID ATRNL1 ATRX AURKA AURKAIP1 AVEN AVL9 AVPR1A AZGP1 AZI2 AZIN1 B2M B3GALT2 B3GALT4 B3GNT3 B4GALT5 B4GAT1 B9D2 BAALC BACH2 BAG1 BAG3 BANF1 BATF BBS7 BCAN BCKDK BCL2L10 BCL2L13 BCL2L2 BECN1 BEND5 BET1 BET1L BID BIN1 BIRC5 BLK BLMH BLTP2 BLVRA BLVRB BMI1 BMP6 BMP7 BMS1 BNIP3 BOP1 BRCA1 BRSK2 BSN BTBD1 BUB1B BUB3 BUD23 BZW1 C11orf24 C12orf43 C14orf93 C1D C1GALT1 C1GALT1C1 C1QBP C1orf159 C2CD5 C3orf52 C5orf22 C8orf33 CA12 CA4 CA9 CABP1 CACNA1H CACNA1I CACNA2D1 CACNG4 CAD CADPS2 CALU CAMK1D CAMK2B CAMK2N1 CAMSAP2 CAMTA2 CAPN11 CAPN6 CAPNS1 CAPZA2 CARD14 CARHSP1 CARS2 CASC3 CASKIN2 CASP5 CASP9 CAST CAT CAVIN2 CBFA2T2 CBLN1 CBS CBX3 CBX8 CCDC106 CCDC121 CCDC25 CCDC57 CCDC6 CCDC86 CCDC88A CCDC92 CCN2 CCNA2 CCNB1 CCNB1IP1 CCNB2 CCNC CCND1 CCND3 CCNE2 CCNF CCNJL CCP110 CCT4 CCT7 CD151 CD1D CD300C CD320 CD44 CD59 CD63 CD82 CD86 CD9 CDC123 CDC20 CDC25A CDC25B CDC25C CDC37 CDC42BPA CDC42EP1 CDC45 CDC6 CDCA3 CDCA4 CDH11 CDH15 CDH4 CDIP1 CDK1 CDK19 CDK2 CDK2AP2 CDK4 CDKN3 CDON CDR2 CDV3 CEBPB CEBPG CELSR1 CELSR2 CEMIP2 CENPA CENPF CENPU CEP135 CEP162 CEP250 CEP295 CEP68 CEP70 CEP97 CES2 CETN3 CFAP45 CFAP46 CHAC1 CHAF1A CHAF1B CHCHD2 CHD1 CHD1L CHD5 CHD7 CHEK2 CHERP CHGB CHKB CHM CHML CHMP7 CHPT1 CHRNB1 CHST1 CHTOP CIAPIN1 CIRBP CISD1 CKAP2 CKAP5 CKB CKLF CLCA4 CLCN5 CLDN8 CLEC2B CLIC1 CLIC4 CLIC5 CLN6 CLPP CLSTN1 CLTB CMA1 CMC2 CNDP2 CNIH1 CNKSR1 CNN3 CNNM4 CNOT1 CNOT9 CNP CNTNAP2 COA7 COASY COCH COG2 COG4 COG7 COIL COL1A2 COL4A4 COL8A2 COLGALT1 COLQ COMMD4 COPG1 COPS2 COPS3 COPZ1 COQ2 CORO2B COTL1 COX15 COX6A1 COX7A2L COX7B COX8A CPA3 CPLX2 CPNE1 CPNE6 CPSF1 CPSF6 CPT2 CPTP CRABP1 CRAT CREG1 CRELD1 CRELD2 CRISPLD2 CRKL CRYBG3 CSDE1 CSE1L CSK CSNK1G2 CSPP1 CSRP1 CSTF2T CTBP1 CTDNEP1 CTDSPL CTNND1 CTPS1 CTR9 CTSC CTSD CTSE CTSV CTSW CUEDC1 CUEDC2 CUL5 CUL9 CXCL14 CXCL6 CXCL8 CYB5B CYBC1 CYBRD1 CYC1 CYCS CYP27A1 CYP2D6 CYP3A4 CYREN CYTH1 CYTH2 CYTIP DAB2 DAG1 DAP DAPK2 DAPK3 DBF4 DBF4B DBR1 DBT DCAF17 DCHS1 DCLRE1A DCN DCPH1 DCPS DCTD DCTN5 DCTPP1 DCUN1D1 DCX DDB1 DDR1 DDX18 DDX39A DDX3Y DDX50 DDX56 DDX60 DEAF1 DENND1A DENND1B DENND2B DENR DES DESI2 DFFA DGCR2 DGKQ DGKZ DHFR DHODH DHRS7 DHRS9 DHX15 DIDO1 DIMT1 DKC1 DKK3 DLD DLG1 DLG4 DLG5 DLGAP5 DLK2 DMAC2 DMPK DNAAF11 DNAAF5 DNAH6 DNAI4 DNAI7 DNAJA3 DNAJB1 DNAJB5 DNAJC11 DNAJC17 DNAJC22 DNAJC4 DNAJC9 DNAL4 DNALI1 DNASE1 DNASE1L1 DNM1L DNMT1 DNMT3A DNMT3B DNPH1 DNTTIP2 DOCK3 DOK2 DOK4 DOLK DONSON DPEP1 DPEP2 DPF1 DPM3 DPYD DRAP1 DRC11 DRICH1 DTL DUS1L DUSP11 DUSP12 DUSP3 DYNC1H1 DYNC1I2 DYNC1LI1 DYNLL1 DYNLT3 DYRK1B DYSF DZIP3 E2F8 EBNA1BP2 EBP ECE1 ECH1 ECHDC2 ECI2 ECSIT EDEM1 EDN1 EDRF1 EEF1A1 EEF1AKMT3 EEIG1 EFCAB14 EFR3B EFS EGFL6 EGFR EHMT2 EIF2S2 EIF3B EIF3E EIF3F EIF3G EIF3H EIF4A1 EIF4B EIF4EBP1 EIF4G3 EIF5 ELAC2 ELAVL1 ELF1 ELF4 ELK3 ELOA ELOVL1 ELP1 ELP4 ELP5 EMC8 EMILIN1 EML3 EMP1 EMP3 ENG ENOPH1 ENTPD1 ENTPD7 ENTREP3 ENY2 EPAS1 EPB41L1 EPB41L3 EPB41L5 EPHA2 EPHB1 EPHB3 EPHB6 EPHX2 EPRS1 ERBB2 ERBB4 ERCC6L ERG ERG28 ERGIC2 ERI2 ERMAP ERO1A ERP29 ESF1 ETFB ETS1 ETV6 EVPL EXOSC4 EXOSC5 EXOSC8 EXOSC9 EXT1 EYA1 EZH2 F2R FAAP100 FADS3 FAM107A FAM111A FAM120A FAM124B FAM168A FAM174C FAM184A FAM216A FAM222B FANCG FARSA FASN FASTK FASTKD3 FAT4 FBL FBP1 FBXL14 FBXL18 FBXL4 FBXL6 FBXO5 FBXO9 FBXW2 FBXW4 FCER1G FCGR2B FCN1 FCRL2 FDFT1 FEM1C FEN1 FEZF2 FFAR3 FGD2 FGF5 FH FHOD3 FICD FILIP1L FIS1 FKBP1A FKRP FKTN FLOT2 FLT1 FMR1 FN1 FN3KRP FNBP1 FOLR3 FOXD2 FOXG1 FOXN1 FOXO3 FPR2 FTO FTSJ1 FXR2 FXYD1 FXYD6 FZD3 FZD9 G3BP1 G6PD GABPB1 GAL3ST4 GALC GALE GALK2 GALNT1 GAPVD1 GAS1 GAS6 GBP1 GCA GCH1 GCHFR GCLC GCNT1 GDAP1 GDI2 GEMIN2 GEMIN6 GET3 GFUS GGA3 GGNBP2 GID4 GID8 GIGYF2 GINS2 GJA1 GJA4 GJA5 GJC1 GLI3 GLOD4 GLRB GLRX GLRX3 GLS2 GMCL1 GMDS GMNN GNA11 GNA13 GNAI2 GNAI3 GNAS GNAZ GNB5 GNG12 GNG5 GNL3 GNLY GNPDA1 GOLGA1 GOLGA3 GOLGA7 GOLGB1 GOLIM4 GOLPH3 GOLPH3L GOSR2 GPAA1 GPALPP1 GPATCH2L GPD1L GPM6B GPR183 GPR22 GPR3 GPR63 GPR85 GPRASP3 GPRIN2 GPS1 GRAMD1B GRAP GRB10 GRB14 GRB2 GRB7 GRIA3 GRIK4 GRK2 GRK4 GRN GRSF1 GRWD1 GSDMD GSK3A GSN GSTK1 GSTM5 GSTZ1 GTF2A2 GTF2H5 GTF3C1 GTPBP2 GTPBP3 GTPBP4 GTPBP8 GUCY1A1 GUSB H2AJ H2BC11 H2BC5 H3-3B HACD3 HADH HAND2 HAPLN2 HARS1 HAT1 HBP1 HCN2 HDAC2 HDAC5 HDAC6 HDDC2 HEATR3 HECA HECTD3 HES2 HGSNAT HIF3A HIGD1A HIGD1B HIGD2A HJURP HK1 HK3 HLA-DOB HLTF HMG20B HMGA1 HMOX1 HNRNPA1 HNRNPD HNRNPM HOXB2 HOXB3 HOXB7 HOXC10 HOXC5 HOXC6 HP1BP3 HPF1 HPS1 HPS5 HRAS HRH3 HRK HS3ST1 HSD17B11 HSF1 HSP90AA1 HSPA13 HSPA14 HSPA1A HSPA4 HSPA8 HSPB1 HSPB3 HSPBP1 HSPD1 HTR1E HUWE1 ICAM5 ICMT IDH1 IDUA IER3 IFI16 IFITM3 IFNAR1 IFRD2 IFT46 IFT52 IFT56 IGF1 IGF1R IGSF1 IKZF3 IL10 IL10RA IL15RA IL17B IL17RC IL20RA IL36R IL36RN ILRUN IMMT IMP3 IMPACT IMPDH1 INAVA INF2 INHBA INPP4A INPP5E INPPL1 INSIG2 INSL3 INSM1 INTS5 INTS8 INTS9 IPCEF1 IPO13 IPO5 IPO9 IQGAP1 IQSEC3 IRF8 IST1 ITGA1 ITGAE ITGB1BP1 ITGB2 ITGB5 ITM2A ITPK1 ITSN2 IVD JADE1 JAG2 JAK1 JCHAIN JMJD1C JMJD4 JMJD6 JPT1 JUP KANK3 KARS1 KAT5 KAT6A KAT8 KATNIP KBTBD2 KCMF1 KCNA1 KCNJ2 KCNJ3 KCNJ6 KCNJ9 KCNK2 KCNMB1 KCNS3 KCTD15 KCTD7 KDELR2 KDELR3 KDM2A KDM3B KDM5B KDM6A KDM6B KDM8 KHDC4 KHDRBS1 KHDRBS2 KIAA0232 KIAA0319 KIAA0513 KIDINS220 KIF14 KIF15 KIF17 KIF18A KIF18B KIF20A KIF20B KIF21B KIF2C KIF4A KIFAP3 KIFBP KIFC1 KL KLF3 KLHDC10 KLHDC2 KLHL25 KLHL26 KLRB1 KPNA2 KPNA4 KPNA5 KPNA6 KRT10 KRT17 KRT18 KRT7 KRT75 KYAT1 KYAT3 LAIR1 LAMB4 LAMC1 LAMP5 LAMTOR2 LANCL2 LAP3 LAPTM5 LARP4 LARP7 LASP1 LBR LCOR LDHA LDHB LETMD1 LGALS1 LGALSL LGI1 LGMN LIG1 LIG3 LILRA5 LILRB5 LIMD2 LIN37 LIN7B LMAN1 LMNB1 LMNB2 LMO3 LPAR6 LPCAT4 LRCH4 LRP10 LRP2BP LRP4 LRP6 LRP8 LRPAP1 LRRC1 LRRC2 LRRC23 LRRC32 LRRC49 LRRC59 LSM1 LSM2 LSM3 LSM4 LSM5 LSM6 LSM7 LSM8 LTBP3 LUC7L3 LXN LY6G6C LY6H LYPLA1 LYPLA2 LYRM1 LZTR1 MACF1 MACROD1 MAD2L1 MAEA MAGOH MAK MAK16 MAN1A1 MAN2B2 MANEA MANF MAP1B MAP1LC3B MAP1S MAP3K7CL MAP4K2 MAPK3 MAPK6 MAPK8IP2 MAPK9 MARK1 MAST1 MBD1 MBTD1 MC4R MCM10 MCM2 MCM3 MCM3AP MCM5 MCOLN3 MCPH1 MCTS1 MCUR1 MDH2 MDK MDM2 MED15 MED27 MED28 MED4 MELK MEN1 MEPCE METAP1 METAP2 METTL25B METTL2B METTL4 METTL5 METTL9 MFAP2 MFAP4 MGAT2 MGAT4C MICALL2 MICU1 MID1IP1 MID2 MIER2 MINDY1 MINDY2 MKRN2 MLEC MLF1 MLF2 MLPH MLST8 MMADHC MMP15 MMP24 MMP27 MMP3 MMRN2 MMUT MN1 MOAP1 MOB1A MOB3B MOCS1 MON2 MORC2 MORC3 MOSPD1 MPC2 MPDU1 MPP2 MPPED1 MPST MPZL1 MRFAP1L1 MRM3 MROH7 MRPL12 MRPL16 MRPL17 MRPL2 MRPL20 MRPL23 MRPL24 MRPL3 MRPL58 MRPS12 MRPS15 MRPS2 MRPS22 MRPS27 MRPS28 MRPS30 MRPS33 MRPS34 MRPS35 MRPS7 MRTFA MS4A2 MS4A4A MSL1 MSMO1 MSRB2 MST1 MT1M MTCH2 MTERF4 MTHFD2 MTIF2 MTO1 MTSS2 MTUS1 MUL1 MVB12B MVP MX2 MXD1 MYBL2 MYC MYCBP MYDGF MYF5 MYL12B MYLIP MYO19 MYO1C MYO1D MYO5C MYO6 MYOT MYRIP MZF1 MZT2A N4BP1 N4BP3 NAA40 NAA50 NAALAD2 NACAD NAE1 NAMPT NAP1L1 NAT1 NBR1 NCAPD2 NCAPG NCAPG2 NCBP1 NCBP2 NCDN NCF2 NCK2 NCKAP1L NCOA4 NDC80 NDRG1 NDRG3 NDUFA3 NDUFAF3 NDUFB1 NDUFB2 NDUFB8 NDUFC1 NDUFS1 NDUFS2 NECAP1 NECTIN1 NECTIN2 NEK3 NEK4 NENF NEUROD2 NF2 NFATC2IP NFATC3 NFYA NHLH2 NHLRC2 NHP2 NIF3L1 NIN NINJ2 NIPA2 NIPAL2 NIT1 NIT2 NKX3-1 NLGN4X NLGN4Y NLRP3 NMD3 NME4 NME6 NMNAT2 NMT1 NOAZFP NOC2L NOL8 NONO NOP14 NOP16 NOP56 NOX4 NPDC1 NPEPL1 NPLOC4 NPM1 NPM3 NPY NQO1 NR2F2 NR4A3 NR6A1 NRAS NRDC NRDE2 NRG2 NRGN NRIP1 NRXN2 NSF NSG1 NSL1 NSMCE4A NT5DC2 NT5DC3 NTAN1 NTSR2 NUCLEOLIN NUDC NUDT1 NUDT13 NUDT2 NUMA1 NUP107 NUP160 NUP188 NUP37 NUP54 NUP62 NUP62CL NUP85 NUP93 NVL NXF3 NXPH3 NXPH4 NXT2 NYNRIN ODR4 OGDHL OGG1 OGT OR12D2 ORC2 ORM1 ORMDL2 OSBP OSBPL10 OSGIN2 OSMR OXA1L OXSR1 P3H4 P4HA2 P4HB PA2G4 PAAF1 PAFAH1B1 PAFAH1B3 PAICS PAIP1 PAIP2B PAK2 PAK3 PAK4 PALB2 PALM PAPPA PAPSS2 PARK7 PARN PARP1 PARP2 PBXIP1 PC PCBD1 PCBP1 PCBP4 PCDH1 PCDH12 PCDHA9 PCGF1 PCLAF PCMT1 PCNA PCSK1N PDCD1LG2 PDCD5 PDCD6IP PDE1B PDE1C PDE2A PDE4A PDE5A PDE6B PDE6D PDGFB PDGFRL PDIA3 PDK1 PDLIM3 PDPR PDS5A PDZK1IP1 PEBP1 PEG10 PELI1 PEMT PER3 PERP PES1 PEX14 PEX3 PEX5L PFDN4 PFKFB2 PFKFB4 PFKL PFKP PFN1 PFN2 PGAM1 PGAP2 PGAP6 PGD PGLS PGM1 PGM5 PGP PGRMC1 PGRMC2 PHACTR4 PHB1 PHB2 PHC1 PHGDH PHIP PHKB PHKG1 PHKG2 PHLDB1 PI4K2A PICK1 PIERCE1 PIEZO1 PIK3CA PIK3CD PIN1 PIN4 PIP5K1C PIR PITPNA PITPNB PKIA PKMYT1 PKN2 PKNOX1 PKP2 PLA2G4A PLA2G4C PLA2R1 PLAU PLAUR PLCG1 PLCG2 PLCH2 PLD3 PLEKHA5 PLEKHF2 PLEKHM1 PLS1 PLSCR4 PLVAP PLXNB1 PMAIP1 PMF1 PMM1 PMP22 PNKP PNMA1 PNP PNRC1 POFUT2 POLA1 POLD1 POLD2 POLD3 POLDIP2 POLE2 POLE3 POLL POLR1D POLR1E POLR2A POLR2F POLR2I POLR2L POLR3D POLR3K POP4 POT1 PPA2 PPARA PPAT PPIA PPIB PPIP5K2 PPM1F PPP1CA PPP1R14B PPP1R17 PPP1R26 PPP1R37 PPP1R3A PPP1R9A PPP2R1A PPP2R5A PPP2R5B PPP2R5E PPP6R1 PPP6R3 PQBP1 PRC1 PRCC PRDX1 PREB PRICKLE3 PRIM1 PRKACA PRKCA PRKCD PRKCSH PRKCZ PRKG1 PRMT5 PROS1 PROZ PRPF3 PRPF39 PRPF4 PRPF8 PRPS1 PRPSAP2 PRR13 PRR14 PRR36 PRRC2C PRRX1 PRSS53 PSG2 PSIP1 PSMA3 PSMA4 PSMA5 PSMA7 PSMB3 PSMB5 PSMB6 PSMC1 PSMC2 PSMC3IP PSMC6 PSMD11 PSMD13 PSMD14 PSMD4 PSMD9 PSME1 PSME2 PSME3 PSMF1 PSMG1 PSRC1 PSTPIP1 PTBP1 PTDSS1 PTER PTGES PTGES3 PTGS1 PTK2B PTOV1 PTP4A2 PTP4A3 PTPA PTPN1 PTPN12 PTPN18 PTPN2 PTPN21 PTPN4 PTPN7 PTPRB PTPRK PTPRM PTTG1 PUM2 PUM3 PUS1 PWP1 PWP2 PXDC1 PXDN PXMP2 PXMP4 PYCR1 PYGB PYROXD1 QDPR R3HCC1 R3HCC1L R3HDM2 RAB11FIP5 RAB1A RAB1B RAB33B RAB35 RAB36 RAB40B RAB40C RAB4A RAB5A RAB5IF RAB8A RABAC1 RABIF RABL3 RACGAP1 RAD21 RAD51 RAE1 RALA RALBP1 RALGPS1 RALY RAMP3 RAN RANBP10 RANGAP1 RAPGEF5 RARB RARRES2 RARS1 RASA1 RASA2 RASAL2 RASL11B RB1CC1 RBBP4 RBBP7 RBFOX2 RBL1 RBL2 RBM14 RBM15B RBM25 RBM28 RBM34 RBM42 RBM8A RBMS1 RBMX2 RBX1 RCAN1 RCBTB2 RCC1L RCN1 RCN2 RDH11 REEP1 RER1 RERE REST RFC4 RFNG RFX3 RGCC RGS10 RGS11 RGS16 RHBDF1 RHOA RHOD RIC3 RIC8A RIMBP2 RIMS1 RITA1 RLF RLIG1 RMC1 RNASEH2A RND2 RND3 RNF10 RNF141 RNF208 RNF220 RNF24 RNF43 RNH1 RNMT RNPS1 ROBO3 ROCK2 ROGDI RPA1 RPA3 RPAP3 RPF1 RPIA RPL13 RPL13A RPL15 RPL19 RPL26 RPL3 RPL32 RPL34 RPL35 RPL35A RPL36 RPL36AL RPL37 RPL37A RPL38 RPL7A RPLP0 RPLP1 RPLP2 RPN1 RPN2 RPP30 RPP40 RPS15A RPS19 RPS2 RPS24 RPS27A RPS29 RPS3A RPS4X RPS4Y1 RPS6KA2 RPS6KA5 RPUSD2 RRAGC RRM1 RRP15 RRP1B RSL1D1 RTN4 RTRAF RUNX1 RUSC2 RUVBL1 RUVBL2 RXYLT1 RYK S100A5 S100A6 S100A8 S100PBP SACM1L SACS SAE1 SAMD14 SAMHD1 SAMM50 SCAMP2 SCAP SCARB1 SCARB2 SCGB1D2 SCML2 SCN1B SCN7A SCRN1 SCYL3 SDAD1 SDC1 SDC3 SDHB SDR39U1 SEC11A SEC16A SEC22A SEC23A SEC23IP SEC24A SEC24B SEC61A1 SEC61G SEL1L SEL1L3 SELENOT SELP SEMA3A SEMA3G SEMA4C SENP6 SENP7 SEPHS1 SERF2 SERGEF SERINC3 SERP1 SERPINB1 SERPINB6 SET SETD2 SETDB1 SETMAR SEZ6L2 SF3B1 SF3B3 SF3B4 SF3B5 SFRP1 SFRP4 SFXN1 SFXN3 SGK1 SGPL1 SH2D3A SH3BGRL3 SHLD2 SHOC2 SHQ1 SIAH1 SIAH2 SIDT2 SIGLEC9 SIM1 SIPA1 SIRPA SIRT4 SIRT6 SIT1 SIVA1 SKAP2 SKIC2 SKIC8 SKP1 SLAMF8 SLC12A9 SLC16A3 SLC17A5 SLC17A6 SLC1A4 SLC20A2 SLC22A3 SLC25A1 SLC25A10 SLC25A11 SLC25A15 SLC25A20 SLC25A3 SLC25A32 SLC25A5 SLC25A6 SLC27A6 SLC2A11 SLC2A4RG SLC30A1 SLC34A2 SLC35B1 SLC35D2 SLC37A1 SLC38A2 SLC3A2 SLC44A1 SLC4A2 SLC4A3 SLC52A1 SLC52A2 SLC6A8 SLC7A10 SLC7A6 SLC9A7 SLCO3A1 SLIRP SMAD1 SMAD2 SMARCA1 SMARCA4 SMARCD2 SMARCD3 SMC1A SMC2 SMC5 SMCO4 SMG7 SMPD1 SMURF1 SMYD2 SNAPC1 SNAPC2 SNCB SNED1 SNRNP25 SNRNP40 SNRPA1 SNRPB SNRPD1 SNRPD2 SNRPD3 SNRPE SNRPF SNRPG SNW1 SNX13 SNX16 SNX17 SNX5 SNX6 SNX7 SOAT1 SOCS2 SOCS3 SOD1 SOD2 SOS1 SOX13 SOX21 SOX4 SPA17 SPAG16 SPAG5 SPATA20 SPATS2L SPC25 SPCS1 SPCS3 SPDL1 SPG21 SPIDR SPINK5 SPN SPOCK1 SPOCK3 SPON2 SPOP SPOUT1 SPRR1B SPRY2 SPSB1 SPSB3 SPTBN5 SQSTM1 SRBD1 SREBF1 SRGN SRM SRP72 SRPK1 SRRM1 SRSF3 SRSF6 SRSF7 SS18L2 SSH3 SSNA1 SSR1 SSR2 SSRP1 SSX7 ST18 ST3GAL1 ST6GAL1 ST8SIA3 ST8SIA5 STAB1 STAC STAG2 STAM2 STAP1 STARD5 STARD7 STAT3 STAT5A STIL STK17A STK24 STK25 STK4 STOM STOML2 STS STUB1 STUM STX6 SUCO SULT1A1 SULT4A1 SUPT16H SUPT6H SUPV3L1 SUV39H2 SUZ12 SV2A SWAP70 SYK SYNCRIP SYNJ1 SYNM SYT13 SZT2 TACC3 TADA3 TAF4 TAF4B TAF6L TAGLN TAGLN2 TAGLN3 TALDO1 TAPBPL TASOR2 TASP1 TAX1BP1 TAX1BP3 TBC1D1 TBC1D10B TBC1D12 TBC1D19 TBC1D2 TBC1D4 TBCB TBK1 TBKBP1 TBL1X TBP TBR1 TBX19 TCEA2 TCEAL2 TCEAL4 TCERG1 TCP11L1 TCTN1 TDG TDP1 TDP2 TDRKH TENM3 TENT4A TEP1 TERF2IP TESC TESK2 TEX30 TFAM TFAP2A TFB1M TFB2M TFDP1 TFEB TFG TFIP11 TFPI2 TFR2 TGDS TGFB1I1 TGFB2 TGFBI THADA THAP10 THAP3 THAP4 THBS1 THBS3 THEMIS2 TIGAR TIMCC TIMELESS TIMM13 TIMM17B TIMM22 TIMM44 TIMM8B TIMM9 TIMP1 TINF2 TIPIN TJAP1 TJP2 TK1 TKFC TLE1 TLK1 TLN2 TLR3 TLR7 TM2D3 TM4SF1 TM6SF1 TMA16 TMBIM4 TMBIM6 TMC6 TMCO1 TMED10 TMED5 TMEM109 TMEM11 TMEM121 TMEM126B TMEM127 TMEM144 TMEM147 TMEM214 TMEM222 TMEM230 TMEM243 TMEM255A TMEM267 TMEM39B TMEM53 TMEM70 TMEM97 TMPO TMSB10 TMUB2 TMX1 TMX2 TNFAIP2 TNFRSF10B TNFRSF10C TNFRSF11A TNFRSF9 TNIP2 TNNI3 TNS1 TNS4 TOLLIP TOMM20 TOMM34 TOP1 TOP2A TOPBP1 TOR1A TOR4A TOX TOX4 TP53AIP1 TP53BP1 TP53BP2 TP73 TPGS2 TPI1 TPO TPST1 TPT1 TRA2B TRAF3IP3 TRAK2 TRAP1 TRAPPC11 TRAPPC13 TRAPPC2 TRAPPC3 TRAPPC4 TRDMT1 TREM2 TRIAP1 TRIB3 TRIM2 TRIM28 TRIM3 TRIM37 TRIM66 TRIO TRIP10 TRIP11 TRIP12 TRIP13 TRMT1 TRMT1L TRO TRPC1 TRPC4 TRPC6 TRPM1 TRPM3 TRPM4 TRPV2 TSC22D4 TSEN2 TSEN34 TSG101 TSGA10 TSHZ2 TSKS TSKU TSPAN2 TSPAN3 TSPAN6 TSPAN7 TSPO TSPOAP1 TSPYL1 TSPYL5 TTC17 TTC19 TTC31 TTK TTLL3 TUBA1A TUBA4A TUBB TUBB4B TUBB6 TUBG1 TUFM TUSC3 TUT1 TWF2 TXK TXLNA TXN TXN2 TXNL4A TYMS TYRP1 TYW1 U2AF1 U2SURP UAP1 UBA2 UBA3 UBA5 UBAP1 UBB UBE2A UBE2C UBE2D2 UBE2D3 UBE2E1 UBE2G2 UBE2H UBE2L3 UBE2Q1 UBE2S UBE2V2 UBE3C UBL4A UBL5 UBP1 UBR4 UBTD1 UBXN1 UCHL5 UCKL1 UCN UGGT2 ULBP2 UNC5C UNG UPB1 UQCR10 UQCRFS1 UQCRQ URI1 URM1 UROD UROS USO1 USP1 USP10 USP16 USP24 USP27X USP7 USPL1 UTP11 UTP20 UTP3 UTP6 UTRN VAC14 VAPA VAPB VARS1 VASP VAV2 VBP1 VCP VCPIP1 VDAC2 VDR VEGFA VEGFD VEZF1 VGLL4 VIPAS39 VIPR1 VKORC1 VPS11 VPS26A VPS28 VPS33A VPS37C VPS4A VPS4B VTI1B VWA8 WAC WAPL WASF1 WASHC3 WBP1L WBP2 WDCP WDHD1 WDR12 WDR25 WDR47 WDR48 WDR82 WDR91 WEE1 WIPF2 WNT6 WSB2 WT1 WWC3 WWOX WWTR1 XAB2 XPA XPNPEP1 XPNPEP3 XPO6 XPOT XYLT2 YARS1 YBX1 YIF1A YME1L1 YTHDF2 YTHDF3 YWHAB YWHAZ ZAP70 ZBED1 ZBED2 ZBTB11 ZBTB32 ZBTB33 ZBTB5 ZBTB6 ZBTB7A ZBTB7B ZC3H12A ZC3H14 ZCCHC14 ZCCHC24 ZCCHC8 ZDHHC4 ZDHHC6 ZFAND6 ZFYVE26 ZHX3 ZMYM3 ZMYM4 ZNF10 ZNF117 ZNF133 ZNF134 ZNF184 ZNF195 ZNF207 ZNF211 ZNF217 ZNF225 ZNF248 ZNF263 ZNF264 ZNF277 ZNF331 ZNF334 ZNF34 ZNF391 ZNF415 ZNF442 ZNF451 ZNF593 ZNF609 ZNF654 ZNF667 ZNF711 ZNF74 ZNF768 ZNF770 ZNF79 ZNF804A ZNF821 ZNF84 ZNHIT3 ZNRD2 ZW10
